Gene lists read by software from the paper's tables and supplementary files (Rummagene). Names were converted to human gene symbols, whatever the organism studied; row order is not kept.

Genes (5): GALNS, IDS, IDUA, ARSB, GUSB
Column: 13023_2022_Article_2211.nxml--Deficient_enzyme
Caption: for MPSs. There are two specific ways to treat MPSs based on pathogenic mechanism: (**1**)  Approved therapies for MPSsIDUAIDSGALNSARSBGUSB

Paper: PMC8895820
